Paper: PMC5557398
Gene lists read by software from the paper's tables and supplementary files (Rummagene). Names were converted to human gene symbols, whatever the organism studied; row order is not kept.

Column: 13045_2017_515_MOESM1_ESM.xlsx-S3-Filtering_criterias-Unnamed_4
Caption: Bone marrow aspirates or peripheral blood samples were collected at diagnosis from **1**  Supplementary Tables S1-S1﻿3. (XLSX 1165 kb)
Genes (14): HBB SINHCAF B2M TOP2B UBC ZEB2 DDX5 PTMA CHST11 CXCR4 MME UTRN TCF4 YPEL5

Column: 13045_2017_515_MOESM1_ESM.xlsx-S4-Targeted_search-Unnamed_1
Caption: Bone marrow aspirates or peripheral blood samples were collected at diagnosis from **1**  Supplementary Tables S1-S1﻿3. (XLSX 1165 kb)
Genes (14): KMT2A AFF1 STIL TCF3 BCR DUX4 TAF15 MEF2D SET RUNX1 ETV6 ABL1 EP300 PAX5

Column: 13045_2017_515_MOESM1_ESM.xlsx-S4-Targeted_search-Unnamed_3
Caption: Bone marrow aspirates or peripheral blood samples were collected at diagnosis from **1**  Supplementary Tables S1-S1﻿3. (XLSX 1165 kb)
Genes (19): IGH RUNX1 JAK2 BCR BCL9 ABL1 ETV6 POM121 HNRNPUL1 AFDN AFF1 TAL1 KMT2A ZNF384 NOL4L MLLT3 NUP214 AUTS2 ELN

Column: 13045_2017_515_MOESM1_ESM.xlsx-S5-Primers-Unnamed_1
Caption: Bone marrow aspirates or peripheral blood samples were collected at diagnosis from **1**  Supplementary Tables S1-S1﻿3. (XLSX 1165 kb)
Genes (48): CDK5RAP2 TCF3 CTCF GNA13 EP300 RUNX1 FRA10AC1 ATP5F1C PAX5 ETV6 VASH2 BAALC CD69 MAFK HBP1 JAK2 ARHGEF6 RNF10 XPO1 DCK SPRY4 KMT2A BRD9 FLI1 NCOR2 TAF15 SEMA6A GTF2E2 DUX4 P2RY8 ZNF384 AFF1 PDGFRA BACH2 TTYH3 KRAS TRIM13 LYN NCOR1 ARPP19 RIC3 PTK2B SPIDR DSE DCAF5 SLC66A2 ABL1 TNKS

Column: 13045_2017_515_MOESM1_ESM.xlsx-S5-Primers-Unnamed_3
Caption: Bone marrow aspirates or peripheral blood samples were collected at diagnosis from **1**  Supplementary Tables S1-S1﻿3. (XLSX 1165 kb)
Genes (50): AFDN HACE1 ZCCHC7 CCNG2 NUTF2 ASXL1 PAX5 FEM1C GTF2E2 ZNF384 BAALC BRIP1 BCL7A RUNX1 HNRNPH1 HOXA13 PSPC1 ELN UBE2V2 CD99 KMT2A FLI1 NR3C1 NUTM1 IGH GRIN2B TAF15 SF1 ORC4 AURKA AFF1 KAT6A EP300 ESRRB JAK2 ATF3 MYO16 TCF3 LPXN MBP MLLT10 MLLT3 PRRX1 PDGFA LYN ETV6 PTPRO BCR NCOR1 ATL3

Column: 13045_2017_515_MOESM1_ESM.xlsx-S6-Fusion_genes-Unnamed_3
Caption: Bone marrow aspirates or peripheral blood samples were collected at diagnosis from **1**  Supplementary Tables S1-S1﻿3. (XLSX 1165 kb)
Genes (51): ABL1 BCR PDGFRA TNKS BACH2 CDK5RAP2 FRA10AC1 DCK RNF10 DSE CD69 TRIM13 SEMA6A DUX4 ETV6 STIL LYN TAF15 NCOR1 ARPP19 NCOR2 JAK2 KMT2A PAX5 GNA13 KRAS XPO1 GTF2E2 ATP5F1C AFF1 P2RY8 SPRY4 ZNF384 DCAF5 CBX3 CTCF VASH2 RIC3 TTYH3 MAFK ARHGEF6 SPIDR HBP1 PTK2B SLC66A2 EP300 RUNX1 BRD9 BAALC FLI1 TCF3

Column: 13045_2017_515_MOESM1_ESM.xlsx-S6-Fusion_genes-Unnamed_4
Caption: Bone marrow aspirates or peripheral blood samples were collected at diagnosis from **1**  Supplementary Tables S1-S1﻿3. (XLSX 1165 kb)
Genes (52): MLLT10 ESRRB FLI1 ETV6 ATF3 NUTM1 ELN HOXA13 BCL7A PDGFA HACE1 ORC4 ATL3 TCF3 CRLF2 FEM1C EP300 MLLT3 NR3C1 CCNG2 GTF2E2 JAK2 ABL1 RUNX1 ASXL1 CD99 HNRNPH1 PAX5 ZCCHC7 UBE2V2 MBP PSPC1 AFDN NUTF2 GRIN2B MYO16 SF1 AFF1 PTPRO LPXN BCR PRRX1 ZNF384 IGH BRIP1 AURKA KAT6A NCOR1 TAF15 BAALC LYN KMT2A

Column: 13045_2017_515_MOESM1_ESM.xlsx-S7-Karyotype_CN_data-Unnamed_5
Caption: Bone marrow aspirates or peripheral blood samples were collected at diagnosis from **1**  Supplementary Tables S1-S1﻿3. (XLSX 1165 kb)
Genes (18): CDK5RAP2 GNA13 CBX3 RNF10 CTCF ARHGEF6 RUNX1 TCF3 PAX5 DSE KRAS RIC3 STIL XPO1 BACH2 DCAF5 ARPP19 ETV6

Column: 13045_2017_515_MOESM1_ESM.xlsx-S7-Karyotype_CN_data-Unnamed_7
Caption: Bone marrow aspirates or peripheral blood samples were collected at diagnosis from **1**  Supplementary Tables S1-S1﻿3. (XLSX 1165 kb)
Genes (17): ESRRB ASXL1 GRIN2B AURKA HACE1 ZNF384 ETV6 PTPRO PSPC1 ELN ORC4 TAL1 NUTF2 BRIP1 JAK2 KMT2A MLLT10

Column: 13045_2017_515_MOESM1_ESM.xlsx-S8-DUX4_SpecDMCs-Unnamed_3
Caption: Bone marrow aspirates or peripheral blood samples were collected at diagnosis from **1**  Supplementary Tables S1-S1﻿3. (XLSX 1165 kb)
Genes (826): ZACN QTGAL ROBO3 TMEM132C CASC3 LRP5 PLD5 AGRN MRPL2 AFG3L2 ACMSD KDM4A HADHA PRKCE PROZ RXRB SEC16A FAM110B KLK4 NKD2 SLC22A2 RIPK4 GRIP2 WLS COMMD4 ADAMTS8 VAC14 SLC51A ALG1 BPIFC FNDC3A MAP2K7 PNPLA5 ANKS6 DPYSL4 SUSD1 SYT9 TMC3 MYO3A FFAR2 CHD8 TMEM184A CLEC16A SDK2 ZBTB45 SIPA1L1 RBFOX3 MCOLN3 ERGIC1 VPS9D1 RAMP1 SOX13 OR2Z1 RAX2 MYC INTS1 INPP5A RAB17 TMOD3 TTC9B ARHGAP27 AGA ZNF513 ADGRA2 IL12A ABO B4GALNT1 FZR1 RTN4RL2 TMEM121 SLC16A5 TRABD GNMT GRAMD1B EPN3 BAHCC1 EFNB2 PLA2G2E MORN1 CEP85 PCNX2 KRT1 MAP6D1 CDH4 CUX2 HEG1 CDH13 SLC39A14 CBFA2T3 CIT RPH3AL JAKMIP3 SUSD6 C1QTNF2 FAM20C MAML2 DSCAML1 NCAPH EHD4 UNK SAP18 SPRR2D NLRP6 NTN1 BBS2 HIP1R TAF10 NOS1 CASKIN1 TP73 CD22 DIDO1 EML5 RLN3 RER1 MYT1L RP1L1 EVPL ACP6 MAP3K12 SBF1 LYSMD2 NOTCH3 CRYL1 TMEM170B ESR1 TEAD1 ZFR2 GAB2 ADARB2 PCGF3 GRTP1 HSF1 LRRK1 WSCD2 TMEM181 SSC5D PLEKHM2 FBRSL1 IFI44L FILIP1 ACTR3C GLIS1 RIMS3 COL15A1 SLC30A9 CXXC5 CCDC183 BCL3 TNN ZMIZ1 CRHR2 HDAC4 PKNOX1 LMTK2 OR9A4 METRNL SOX15 HS3ST3B1 NACC2 ADCYAP1R1 ZBTB42 ATAD3B COA4 EXT1 ZBTB38 UXS1 NHLRC4 TMA16 SATB2 DOCK3 SYNE3 KLHDC8A SAMD12 APPL2 VANGL2 LRRN4CL WDR86 CDH20 YEATS2 SHANK2 DGKI PLCH2 CARS2 SYN3 JPH3 REM1 ELL TTLL8 DDAH2 AGK SLC11A2 TEX29 LHFPL2 GIPR MERTK ARID5B IGSF9B MTA1 OR1J1 IMPDH2 TSPEAR RGS6 EMP1 GGACT GLI2 RXRA ETS2 DNLZ ZNF862 CDK8 PDP2 WHAMM GSTP1 SCUBE1 POR NT5DC3 IRS1 CCDC170 VARS1 MYO15A SERHL2 HIP1 LDLRAD2 MBD3L1 ADPRHL1 RBM20 RTP5 TRPM5 KCTD11 SHPK NUCLEOLIN EID2B N4BP1 PARP15 B4GALNT3 NAV3 CPE UBE2F DEPDC4 LRBA SEC31B PRCD ASGR1 AGPAT4 SLIT3 APOL6 KCNT1 KCNK10 GALNT8 DUSP5 EXD3 EHD3 CERS3 TRAM2 CABLES2 USP18 HORMAD2 MS4A10 CNKSR3 IPPK FLOT1 AKAP8L CCDC71 TUBGCP2 TRA2A PARP10 ZCCHC14 DLGAP2 SLC35D1 DMRTB1 SLC12A8 OR5W2 CD81 ISCA1 RPS6KL1 RRP1 GLP2R SLC18B1 FGFBP1 SLC38A8 TMEM18 FAM24B GRID1 TRAF7 AKNAD1 PDXP C1orf53 S100A8 WFDC1 GPRC5A PRSS50 SPACA7 UVSSA ISG20L2 PYY POLR2E APCDD1 NOL4L GLI3 ADAMTS10 CCDC137 IGDCC3 PLIN5 LMO3 NBEA JHY AHDC1 SPATA46 TTC7B FFAR1 MROH6 KRT40 DYNC1H1 PSPN SLC27A1 MKRN2 C1orf21 IGFBPL1 CSDC2 YIPF1 BCAR3 FBXO47 ADGRD1 LILRA4 CAMTA1 ZSCAN22 SEC14L3 OAS3 WDR72 MAPK11 RIGI TRPV3 VPS33A MICAL2 ASB18 ADGRA1 NPEPPS NELFCD SSC4D DEFB135 MRPL45 SIPA1L3 NLRC3 FOXL1 RBFA SAMD14 WDFY2 IGFL3 SELENOO CFAP74 CST8 SLURP1 LRRN4 PLCH1 ADGRG5 CSF1R TRIM46 SORCS2 KLHL21 KCTD17 CRLF1 EHBP1L1 TMEM132D TECR GMDS COL23A1 SKIC2 GNA11 NOTCH1 DISP3 TMEM88 CAPN15 GLCCI1 PANK4 ANGEL2 PTPRG SMARCA5 TSKU DDX59 MAP3K6 BAIAP2L2 CHGA CPSF6 SH3RF3 TLR3 CAMK4 RASA3 ARNT2 C1GALT1 NXN NAB2 KLHL30 ABTB2 HGFAC NSD1 EEFSEC PXK TRIM44 APOC4 METRN LAMC1 CPNE3 PRR29 ELF5 IFT140 MEFV ELANE TBC1D10B SLC45A1 PARVB SH3TC2 SKI CNTN2 CELF5 EPB41L4A PCDHB6 CARMIL2 ANKRD6 CIB4 GALNT9 CCNT1 CIMIP1 SEMA6B QSOX2 LMF1 PEX14 MYBPC2 ALPK3 DNAH17 TTYH3 LIMD1 GALNT7 CSNK1G2 CCDC6 UAP1L1 MAD2L2 THRA NSMCE1 ASPRV1 ZFYVE28 RAPGEFL1 BRSK1 ZNF446 KLHL20 ANKH CLEC11A BNIP3 SLC12A7 STYXL1 RHAG BTNL2 AMOTL1 LRIG1 FOXN2 FAM174B ZC3H12D KCNG4 SNX29 CFAP157 MPC1 DIP2C IKBKE R3HDM4 CNGB1 COL4A2 PNP ACAP2 XXYLT1 USP40 ISX GPR150 LGI1 LENG8 ST6GALNAC6 KNDC1 LFNG CAP2 LMO1 RAD52 PDE1B CBY2 ELMO1 KLHL26 B3GALT4 ATAT1 KCNH3 BFSP1 SNX8 KPNA3 SLC6A19 SHANK1 SLC19A1 AHNAK YTHDF2 PRR35 CPNE2 VSTM5 SH3PXD2B NPHP4 TATDN2 DISP2 DCP1B PXDN CHST2 ITGB5 CDK2AP1 OPN3 BRSK2 FNDC1 ZC3H12A ZNF598 VAX2 TRIM29 ENGASE ANKRD23 WIPF3 MMP17 CSMD1 CEP70 PLXNB2 TBC1D22A AKR7A2 BAIAP3 CABP5 STX8 PTTG1IP NR2F6 NFKBIA ZNF496 ARHGEF10 NFIL3 DOT1L MIIP GDPD5 CYTH3 ZNF532 SLC71A1 ENTHD1 TXNL4A LCN8 LRRC47 TRIM65 TNS3 CCL4 SLC45A3 D2HGDH ZZEF1 KRT82 MTCL3 SPSB1 RUNX1T1 BTBD18 N4BP3 RPRD1B LMTK3 ATG2B BRI3BP STC2 SLC2A4 GNA12 ZNF558 KLHL29 MCMBP CIAO3 ASIC2 ZNF528 CGNL1 ZNF296 EEF2 TEX26 CNDP2 COL1A2 ASPG CUEDC1 RDH13 PPP1R14B BRF1 ATG16L2 ICOSLG DPPA5 PDLIM1 LOXL1 ECSCR ARHGAP45 CDK5R2 HCAR1 SEMA4C MICA MVB12B BRF2 YPEL2 RIMBP2 ASB16 PKD2 ATP4A PIEZO1 TNFAIP2 SUPT6H ACAP3 CYBA GUCY2D TELO2 TM4SF5 TOP3B EBF3 GAK PTGDR2 MAP3K14 SCNN1G MIOX CHD6 COL20A1 ACSM1 KRTAP5-8 MAFA SH3BP4 ZFPM1 TRRAP NAXD ERMP1 VSNL1 SACK1E JARID2 RNF213 VEGFC SPRING1 MYF6 KIAA0513 FASLG PDXDC1 CRAMP1 RLF YBX2 TSNARE1 RAI1 RADIL PRTG DVL1 PPM1H NPEPL1 TRIM26 CCDC154 HEXD TAX1BP3 ACVR2B TOPORS FBXL18 STOML1 ZC3H3 DNAJC5 ANO2 TNRC18 CTNNA3 SCAF1 MAT1A VTI1A MEF2D KRT6A SYNDIG1L PDE7B C18orf32 GNPTG SLAIN2 GRPEL2 TPST1 REM2 ARAP1 ANKRD11 CAMSAP1 KIF1A BRINP2 TNXB PRR23A CACHD1 EFNA3 UQCC4 PMPCA TUBA1A TBC1D16 RNF166 CHRNB2 CLPSL1 CLEC2A GFPT2 KIF19 LMF2 EPHA1 MAGEL2 EPO IGF1R FAM171A2 LMAN2 IER3 SACK1H COL26A1 GNPNAT1 TESK1 FHDC1 KPNA2 TMEM127 ARHGAP19 GMNN PTDSS2 NTM TBX10 HSPA12B GGCT RECQL5 CCDC85C EPHA4 SRRM3 ZNF423 CIMIP2C KISS1 MACC1 NACAD CHPF2 COQ8A CNNM4 TPRG1L EXD2 TOLLIP RSPH3 DIPK1B LRRC56 MMP14 TAF4 LAMA5 ZNF345 MAN1C1 SHF CACNA1B PGM1 ECHS1 C10orf95 CCNH SLC25A10 RNF130 CDH5 NUDT14 PIP5K1C LPCAT1 CTSZ HEPHL1 NCOA6 MEGF6 FGF18 MICALL2 SLC4A11 SGMS1 FIGLA CD248 CST9L MUC2 SLC9A8 NTN3 HSBP1 RASL10B NRROS CTDSP2 FAM53A SLC36A4 STK32C GAL3ST2 PRKCZ ARID3C SMPD3 SHISA6 B4GALNT4 CARD11 PRDM5 SERPINA3 NSF KLHDC4 XYLT1 SCAP PIK3CD GATA4 GPSM1 INTS15 BORCS5 ABLIM3 ZNHIT2 MAP2K2 KIF26A KLHL17 GLB1L2 VILL SLC9A3 RNFT1 PLXNA2 TBC1D12 LRRC8B AEBP1 DENND3 GAS7 SLC8A2 ZNF710 UPF1 MMP10 ENTREP2 JMY MICAL3 CSRNP3 PNPLA2 OPTC ARHGEF15 PHETA2 ZBTB46 IFI30 RGS16 SLX9 UPB1 ERC2 SLC9A9 CLEC4G MRGPRX1 UBE2E2 EME2 PRXL2A MRPL23 SEC24D C2CD4A MPPED1 ABHD15

Column: 13045_2017_515_MOESM1_ESM.xlsx-S9-ZNF384_SpecDMCs-Unnamed_3
Caption: Bone marrow aspirates or peripheral blood samples were collected at diagnosis from **1**  Supplementary Tables S1-S1﻿3. (XLSX 1165 kb)
Genes (956): CFAP77 NLK CPXM2 GAS2L3 HSPB6 GET4 RGS6 RPRML RARS1 CXXC4 CEMIP SPRY2 MYH13 KIF7 SLFN5 SPACA6 TMEM151B ANKH EOMES TNXB CCKAR RAB31 JAK3 MS4A6E INPP5J ZNF236 TDRD9 MTSS2 CCDC33 ANKRD31 OLIG3 CYP1A1 PPEF2 ARK2C LGALS3 NKX3-1 ADAM19 MRM3 CPLX1 PPM1L TNS2 EFHD1 SCN4A PEBP4 TLCD4 DLGAP2 CLDN1 ATG9B KCNK9 SPR ISL2 CDK14 ARID3C DNAH6 DSG2 SOCS1 KCNF1 IRS1 PHETA1 NUDT12 PPP1R13B LOXL3 PLEKHH2 SPATS2 STARD13 GOLPH3L MTMR7 CLIP3 TRIP6 LYPD6B SLC33A2 AHNAK2 ARHGEF3 SPON1 FGF2 CNTNAP2 ATG14 CACNA2D4 LMTK3 SRGAP1 KCTD12 TMEM54 KLHL29 GGT7 GALR3 TRPM1 BCAN RNASE8 NBEA HTR6 SUCLG2 PSD PRMT9 CAV1 MAFA ARHGAP31 KRT25 COL23A1 NKX6-3 CATSPER1 ATP6V1B1 TRIM65 RIPK4 GINS4 PEAR1 HS3ST3B1 DIP2C PERM1 MAGI2 RBP4 NEUROG3 IL12RB2 CACHD1 FAXDC2 SPIDR NR4A2 NPHS2 MT1F SLMAP NOTCH3 KCNN1 ZNF69 MYG1 IGFL1 EYS FRMD5 GSG1L MAP6D1 BNIP3 MRM1 PRKCG PPP1R36 HOXA2 GMDS CEP164 JPH1 GLYATL2 TMEM63B SGTA TM4SF4 COX19 POU2F3 PTGDR MINDY4 CCDC85C TEX30 RNF152 PNMA8B SLC2A3 DAB2IP INHBB RAI1 MT1M GP5 CELSR1 AHCTF1 SLC32A1 MKX GNAT2 OR2A7 GGT1 SETBP1 EMILIN3 COL9A3 ECHDC2 SALL4 AFG1L CYP26B1 SLC9A3 MYCN OR10A2 DAND5 FAM20C MAPK8IP2 DES PAQR5 PCYOX1L RSPH9 KHDRBS3 THBS4 NKX1-2 CPLX2 TUBB2B DGAT1 POLR2D MMP24 SYTL1 SLC6A4 TMEM145 CFAP144 POU4F1 PARD3 WNT1 SLFN12L LRRC1 CIT RORB ZDHHC22 THY1 SOWAHA DDAH1 CCDC61 MDFI TAF2 FZD7 UBE3A KRT8 ECSCR LAMP3 GNPTAB CDK5RAP3 SRA1 GLB1L3 PADI3 ST8SIA2 MRC2 TRPS1 COPS7B TSPAN5 TMEM200B ATP6V1A PI3 CDH13 PTH1R SLC36A1 IGSF22 ARHGAP10 LRFN3 PDGFRL TMEFF1 FAM13A SACK1F CCNI2 EFCC1 PIGZ MYOZ1 RNF175 RGS10 POMGNT2 FKBP4 ENPP6 STX1B FITM1 SLC5A2 SPTSSB MAPKAPK3 NRG1 CAMK1G IFI27L2 DRC11 PSMA7 ZDHHC1 CDK7 ZFR2 MT1E TMEM232 F12 INSM2 PLOD1 GRIN2C GADD45A BSPRY SCAMP4 SLC5A5 SPATA31E1 FGFBP1 SEPHS2 NTN4 FEV ANGPT4 CNP RYR3 RPH3AL PALM3 KCNK15 PRDM14 ARHGAP42 CCL28 SRP72 IL17D CDKAL1 CSMD2 KCNA3 SCN8A SYPL2 GNG8 DAB2 TRIM15 SLC25A23 RAB11FIP3 NTF3 ESPN ODAD2 C1orf35 WHRN MAFB TRPM3 ATP1B2 C1orf56 BLTP3A NDFIP1 KRT27 HPCAL4 DGCR2 NTNG2 NKAIN2 B4GALNT3 TMPRSS6 NRTN RASD2 KCNA1 BIK ATP1A3 FARS2 UNC5B GNPDA1 RAB40B CYP2S1 LRIG2 TUB HPF1 AQP11 GOLGA7B SPX YBX2 CRHR2 GSTO2 EPHB3 LRRC74A HCN2 SOST SHISA7 MAST1 C2orf72 NAP1L4 IRF6 NECTIN3 TTBK1 ZNF749 RAB27B ZNF609 C3orf52 CCKBR KSR2 MYRIP DPF3 APOC1 PCGF1 SRCIN1 AXIN2 BMP8B TENT5C ATAD3C RTBDN DEGS2 CHST1 TMEM132E RIMS4 MUL1 ACADS BOLA1 RAB36 SLIT1 NEK5 CHRNG ALDH7A1 LEFTY1 HIC1 SYCE3 CDIN1 DCHS2 JAKMIP3 GALNT5 HS3ST4 APC FOXA1 ADGRB1 LPCAT1 NDUFA9 CPNE4 KLHL32 PCGF3 MZT2A CPLX3 MMD TMEM131 HCRTR2 PPP1R1A HES2 C1QL4 XXYLT1 ELFN1 HDAC4 DPYSL3 PGCKA1 PRKAG2 ZZEF1 ONECUT2 TMEM184A SHISA3 DAGLA PBX1 WNT6 GLP2R ACTR8 ASB18 ICE1 ZNF76 OTX1 CACNG7 MTPAP USP40 TMEM86A BOK SYT7 SBK2 OXR1 ALDH1A3 MREG CDHR1 ZNF648 S100A11 ZBTB9 PDZD2 MPPED1 NABP2 PYROXD1 VSTM2L GRK5 CABP1 USP53 TTC9B SLC25A46 KIF5A OSBPL6 DISP3 TSPAN12 RNF150 TUBD1 VAT1L TEKT1 EPS8L1 SLBP PRICKLE1 ATP8A2 ALOX12B ZDBF2 SCAMP5 OLFM2 SPNS2 SDC3 SFXN1 BICDL2 PIP4K2A MTLN TMED3 ST6GALNAC3 TENT5B AMOTL1 PLEKHG4B CEP112 ZNF391 EBF4 DCTN6 SPINT3 AGMAT SEC11C STAT4 A4GALT SH2B2 USP18 RND3 TRMT61A KIAA1755 MED12L NTSR1 TMEM132B HAPLN3 GPC1 KIRREL1 COX16 NICN1 PCYT2 TMEM151A LZTS2 EXT1 LRP2 TRHR SLC35F3 ZNF556 BAG3 MAP3K9 MRTFA LATS2 CELSR3 OLFML2A LRRC71 CRIP3 NAGK ADARB2 ALX4 OPCML GLIS1 GBX1 FGF9 CYP27B1 NOS3 KCNH3 DAPK3 MMP23B BEND7 SHANK2 KCNG1 POU3F2 IGF2R TVP23A TBX4 RNF157 RAB3B STK33 NXPH4 CYP8B1 XKR6 KHDC1 HFE COL4A2 APOBEC3B FGF17 KBTBD7 NOTUM ULBP2 VGLL4 EPHA4 TGIF2 KRT9 KCNH4 ETV2 TSPEAR PFKP JUN EFNA5 POU2F2 IGFBP5 NACC2 SGPP1 PLEKHA7 SLC47A1 SP9 XYLT1 ADRB3 NAV2 CD70 IKZF1 FBXL20 NOTCH4 DIRAS3 ERCC6 RERG CCDC146 CHRNA7 SFRP5 HCN4 HOXC10 CD1D METTL27 DOCK1 TMEM52 FAM222A USP44 SALL3 LGR4 MTCL2 SLFN13 RORA SNX10 SAC3D1 MMP15 CHN2 WNT10A CCNB1 MYBPC2 ZNF331 GAREM2 CD5L CCDC102A CACNG2 GOLGA8B MAGEF1 JSRP1 GALNT12 PDE4DIP PLD2 FUCA1 CDH15 UNC5A SLC6A19 PLEKHH3 SAMD11 GRM8 SFRP2 KIAA0319L KCNK4 SNX25 RASSF2 CCDC184 NGFR HOXB2 SLC39A2 TEAD1 BHLHE23 COX6B2 SCGB3A1 FAM135B FOXK1 NCS1 TBC1D16 ARHGAP29 NKX2-3 MEI1 PRDM13 SFN MYO6 CIMAP3 MACROD1 CHD5 MORC1 NUP210 ADAMTS15 MSI1 CISD3 PHGDH GABRD PHLPP1 AUNIP TRIM31 SLC35F6 FMO4 POC5 PCDH10 DPY19L1 MSH3 GDNF HOXD10 CRYGN R3HDML SORCS2 CHDH TOP1MT FRMPD1 CLPTM1L CYB5R1 SGK1 IRF2BP1 PTPN14 GPC6 SPRR1B PCOLCE2 CCDC183 RBFOX3 COL22A1 LARGE2 CYP26C1 COLEC10 RFTN1 GLS PRKCE PEX14 KCNK3 DENND2B SUMO3 ZNF582 AIG1 OTOP3 TF ATRNL1 ZNF808 C1QB ARHGEF10L ZNF235 GASK1A CCNP KCNK12 CUX2 TMEM120B HSPA12B KCNA2 MYH10 BLVRA GPR20 ARC CA14 GEMIN5 RGMB GAL ZBTB46 BMP8A NBPF15 PRMT8 FRMD3 CCDC74A DLX5 PGPEP1 SACK1H COL19A1 SOX14 GNG12 GAS2L2 GARRE1 SPOCK2 PPP4R3A SYT6 SERPINA5 DTX1 PDE7B GPR88 SULT1C4 SLC30A9 CCDC47 ADGRA3 SLC40A1 CCND2 SRD5A2 ZNF469 KIF12 ZBTB38 PDLIM1 CHGB TTC39A ACP7 NHSL3 PRKCA PRKAR2B LGI3 PRR15 USP10 HLA-G ROBO4 PRDM11 TENM4 IGFBP4 AHRR GLI2 RAPGEF5 CDC42EP1 LRIG1 SNED1 PRG2 FAM89A KLHL36 GAREM1 DDB2 ZNF283 FBXL18 MTERF1 ADAMTS9 LEUTX KBTBD11 NUCB1 SLC2A7 TNFRSF1B BRSK1 C2CD4C FBXL16 HES1 SLC38A7 NCAN ADRA1B NMRK2 CD163L1 HOXB3 VSX2 SHH PLCD3 C2orf81 TRPM6 RASL10B ITGB7 GRIK3 TTLL12 ACSL1 ECI1 ASAH2B LMO7 SSC4D NFIA PLEKHF1 SYNGAP1 B4GALNT4 LIN7B SIX1 MPP2 HOXD9 MESP2 MFAP4 FAM163A SCN9A KLRG2 VGF NXPH1 S100A10 SLC17A2 CAP2 TSPAN18 PRSS23 COL1A2 KL KRT33A JAG1 CIART CLSTN2 ATCAY CEP295 EEF1AKMT2 GNA14 OCA2 PPP1R26 TPCN2 TLR5 HOXB9 GDF10 LINGO1 ATP8B3 KXD1 BTNL2 CRTAC1 ESRP2 CHSY3 UST CTXN1 LMX1B BEST2 BICDL1 GRIN3B GFER SDR39U1 C10orf90 TUBG2 FCER2 CRIP1 ABLIM3 MYO1D WDR86 GSTO1 PEX11G PLEKHA1 ANKS1A SLC25A4 MTCL3 DNER CAPS2 EGFR FOXJ1 NEGR1 UNC13A RGS16 PRRT1 ASB1 TMEM74B MYCBPAP ADGRA1 CAMTA1 STK3 PALMD CTNND2 PKN1 SLC22A23 PARD6G PRPH LEMD1 FAM167A RCAN3 CLEC4G SCD LIN28A EXOSC2 ARID2 MEX3B GATAD2A BPIFC YES1 SLC6A3 ADAMTS8 SPEG VPS37D USP2 CYP4V2 SSH2 GRHL3 SLC38A8 GAS1 TBC1D1 EBF2 FOXH1 ZNF599 ZNF221 WNT8B LDAH SASH1 ADM2 TMEM190 XKR5 CYP4F22 NRXN3 GOLGA8A MAP2 TUBGCP3 PPP2R2C KLF15 CORO1C IGSF21 GMPR ROR2 GLIS3 TEX2 CHST2 MAML3 EDARADD MS4A10 HID1 TPPP FBXO16 NXN FNDC1 SPOCD1 FAM169A DNPEP KCNJ2 FAM131C CHPF MYRF STUM RHOU SLC38A6 DOCK10 SPATA2L CNIH3 YPEL4 SLC44A4 TSPAN1 JAML FAM241B MYADM MACF1 CBS FIGN OR2A2 PRKCQ CAMK4 KCNQ3 PDZRN3 MNX1 LBP LPIN1 CDK2AP2 RBPMS2 MEDAG

Column: 13045_2017_515_MOESM1_ESM.xlsx-S11-DUX4_DiffExprGene-Unnamed_1
Caption: Bone marrow aspirates or peripheral blood samples were collected at diagnosis from **1**  Supplementary Tables S1-S1﻿3. (XLSX 1165 kb)
Genes (211): S100Z MS4A6A COL24A1 IGF2BP2 TMEM154 RGMB ECM1 VASH2 NR4A3 MSR1 CRYM RGS9 GFRA1 CCNJL CDKN1C PTP4A3 AHR MEF2C MEX3B NXN CDKN2C PHACTR3 CAMK1 CAMK2D LDLRAD3 IFIT3 HHIP SEMA6A CMTM2 TBX21 CNR1 CSF3R CAPG PDE8B TESC BAALC MARCKS CHST15 FLT1 MCTP1 PEG10 MPEG1 CAPS2 LAMB2 AHNAK CD93 SPP1 CLEC12B PTPRG NRP1 PHYH NFIL3 IFI27 ANTXR2 VPREB1 BTLA LTB EPB41L3 RIMS3 EBF3 CCNA1 ANXA5 ADAMTS9 DDIT4L CTSH IFI44 SALL4 IGF1R KHDRBS3 MCTP2 STK32B COBLL1 DLL1 RASD1 KALRN MPPED2 PLEKHA5 PTPRM TMCC3 EPB41L5 ADGRG1 GJB6 ABHD17C CDH11 CD34 ABCG1 GATA3 PDGFRA NR4A1 MVB12B PCDH17 C12orf42 PAM TMEM273 RIN2 LGR5 POU4F1 CECR2 STAP1 PTGFRN MCAM RAG1 AKAP12 MYOF PRKCZ GADD45A ATP9A AGAP1 ANGPT2 PLCB1 ZBTB46 PTPRK BEND7 PARD3 ZC3H12D CDYL2 PPM1H IPCEF1 MS4A1 PKIA GLDC NEGR1 CD200R1 CDH2 TDRD9 CCDC136 TMPRSS15 FKBP14 PATJ EXT1 NCF2 NRXN3 HCK IFIT1 TMEM156 ARMH1 ATF3 EPHA4 TACC2 JCHAIN MYRIP LPCAT2 NECTIN1 GNG11 GPR155 EEPD1 SDK1 PLEKHG1 SATB2 FMN1 IRAK3 CCNJ KCNQ5 PRKAR2B STK33 MYO3A USP18 ATP10A GAREM1 BTNL9 LAX1 LST1 LHFPL2 TMEM254 LRRC2 SHROOM3 ANK2 P2RY14 DENND3 MAGEF1 RBFOX2 ADGRL2 PITPNM2 TNFRSF13C IFI44L LEF1 SPRY2 ESR1 AIF1 PCDH9 HGF GAPT WT1 PTPRD MMP14 COL9A3 VLDLR TNFRSF1B PNPLA7 SPATA6 CABLES1 TSPAN9 PYHIN1 CD1E NR3C2 CALN1 TES MT1X ARHGEF3 SEL1L3 CHST2 FCRL1 FLT3 RGS1 ID4 SBSPON TLN2 ITGA6 FAT1 NCF1 SMAD1

Column: 13045_2017_515_MOESM1_ESM.xlsx-S12-ZNF384_DiffExprGene-Unnamed_1
Caption: Bone marrow aspirates or peripheral blood samples were collected at diagnosis from **1**  Supplementary Tables S1-S1﻿3. (XLSX 1165 kb)
Genes (268): USP36 CBX1 YES1 ARHGAP24 GCSAM MECOM MYEF2 UBASH3B CEACAM21 ID2 FAM169A JCHAIN CD1C TEX30 IL10 PDE1A TMCC3 ZDBF2 FGFR1 PKIA GIMAP4 GAS2L3 LPCAT3 KHDRBS3 RGS2 ABCB4 PTP4A3 TCL1A S100A4 NFIX NR4A2 GCNT2 SLFN13 DOCK9 HGF ARL4D LRIG1 IFI27 PRKAR2B MSR1 COBLL1 NPDC1 TMEM273 ANXA5 PDGFA DEF8 PLB1 NR4A3 MPP7 TLN2 ADAMTS6 STARD4 RILPL2 CACNB2 SESN2 CXCL8 NCF1 BMAL2 TFPI TOB1 ARPP21 TNFSF9 EEPD1 SPP1 PATJ CDYL2 SLC7A5 SMAD1 NRXN3 GDA FOSL2 WT1 SMOX HSPA1B MPEG1 CTHRC1 EGR1 DOK2 PAM ECM1 RIN3 HYCC1 OLFML2A TAF13 USP53 PTPRD PEG10 MCF2L2 GAB1 METRNL ABCC1 DERL3 RGS1 THRB SLC35D2 S100A10 CNN3 ICAM2 ANXA1 ZBTB46 AFDN BCL2L11 ADGRA3 TMT1A TDRD9 NRP1 SYT1 CAPS2 AGAP3 GATA3 DLL1 SLC7A7 STXBP5 EXT1 CXCL2 FCRL1 B3GNT5 NEGR1 P2RY14 FYN SGCE CAMK2D BEST3 MAP3K8 FRMD8 LPAR6 CHST12 SETBP1 DDIT4 CHST2 RGL1 EPB41L5 FSCN1 LDAF1 CD244 MCTP2 CA1 CNR2 RGS18 FAM124B MAFF MTSS1 NEDD9 SYNE2 VASH2 STK33 DNMT3B SNAI1 ARHGEF12 RAPGEF5 RIOX2 CDC14B SEMA6A ARHGEF3 TNFRSF13C LST1 CDH11 LDLR ANKRD50 ATF3 CTSH CHD7 P4HA2 TBC1D4 TMEM65 CPA3 CHST15 KLF4 ITGA9 ATP9A CD34 PLAUR SLC2A3 RPH3AL AKR1E2 NR3C2 RAI14 LGALS1 NPY PTPRM MICAL2 BTLA PXDC1 DUSP2 AKAP12 PIK3R3 SDC2 NFIL3 SNCA HTRA3 CD36 CD33 ATP10A SUCLG2 BASP1 CCDC112 MME SPRED2 PYGL MLC1 MARCKS CD300LF ANKH SYTL2 ST8SIA5 FCMR MTCL1 MYRIP PLIN2 MTURN GRAMD1C RAB3D STIM2 MYO1B EFNB2 GYPC SALL4 EMILIN2 IPCEF1 ITGA6 ADGRE2 ZFP30 KCTD12 CEP85L FRMD4A MS4A6A SLC39A3 LPCAT2 LAMB2 ARMH1 STK32B LEF1 SHROOM3 DAPK1 MS4A3 IL18 POU4F1 TNNT1 RAB40B SPHK1 NR4A1 TBC1D9 PDE6B MYH10 TES ZNF799 HBEGF BMF CSRP2 EPHA7 MVD SULT1A3 NECTIN1 BAALC NXN FLT3 MPO SH3BP5 CCNJL QSOX2 SLC43A2 GNAZ PARD3 ABHD17C BHLHE40 PHGDH F13A1 CYTL1

Column: 13045_2017_515_MOESM1_ESM.xlsx-S13-Overlapp_DMG_DEG-Unnamed_6
Caption: Bone marrow aspirates or peripheral blood samples were collected at diagnosis from **1**  Supplementary Tables S1-S1﻿3. (XLSX 1165 kb)
Genes (62): CHST2 CEP85L CBX1 GOLGA8B ANKH PRKAR2B SH3BP5 SLFN13 CAPS2 SNCA GOLGA8A EPB41L5 NEGR1 RAPGEF5 STK33 KHDRBS3 ARHGEF3 CTSH ADGRA3 OLFML2A SUCLG2 BMERB1 PTP4A3 NRXN3 CAMK2D PARD3 EXT1 POU4F1 PAM ZDBF2 TEX30 GRK5 SLC2A3 SYT1 SETBP1 CCDC112 MYH10 KCTD12 ZBTB46 NXN PEG10 USP53 SGCE PHGDH FAM169A YES1 SALL4 RAB40B LRIG1 SYNE2 NRP1 PTPRM AGAP3 NR4A2 MYO1B RPH3AL DEF8 MYRIP GAS2L3 S100A10 TDRD9 SYTL2
